Gene lists read by software from the paper's tables and supplementary files (Rummagene). Names were converted to human gene symbols, whatever the organism studied; row order is not kept.

Genes (16): COL3A1 THSD4 MYLK LOX ACTA2 FLNA SLC2A10 MAT2A MFAP5 NOTCH1 SKI MYH11 FOXE3 FBN1 PRKG1 BGN
Column: v319.xml-TABLE_6-Gene

Paper: PMC10784847
